Paper: PMC3245317
Gene lists read by software from the paper's tables and supplementary files (Rummagene). Names were converted to human gene symbols, whatever the organism studied; row order is not kept.

Column: v1.xml-Table_1-Symbo_l
Genes (61): AP1S2, ARL4C, ASPM, CALD1, CCDC88A, CTSB, DCBLD1, DEPDC1, DHX9, EFEMP1, ENC1, EPRS1, FAR1, FMNL2, FRMD4B, G2E3, GPATCH11, GTSE1, HIP1, HS3ST1, HTATSF1, IFI16, IFI27, IL6ST, IQGAP1, JMJD1C, KRAS, LDLR, LINGO1, LUZP1, MEX3A, MTUS1, MYO10, MYO6, NAA15, NIPBL, NUSAP1, OSBPL8, PALLD, PSD3, RAB31, RABL6, RBM8A, RHOQ, RIF1, RSF1, S100A6, SCAMP1, SCML1, SOCS3, SRGAP2, SYT1, TEAD1, THOC2, TOP1, UHMK1, USP10, VPS35, WASF2, WASL, ZNF385B
